Paper: PMC3228821
Source: Rummagene, which extracts columns of genes from supplementary tables. Genes are given as human symbols even where the study used another organism, and not in the table's order.

Column: pgen.1002367.s010.txt--Unnamed_4
Caption: the SNP was associated with comparable R2 (2.0% in GHS and 2.6% in Cardiogenics) (**Table S3**)  Module62-rs653178(rs653178).(TXT)  Click here for additional data file
Genes (5): CRIP1, MYADM, RAB11FIP1, TIPARP, TREM1
